Paper: PMC12284070
Source: Rummagene, which extracts columns of genes from supplementary tables. Genes are given as human symbols even where the study used another organism, and not in the table's order.

Column: 41598_2025_Article_12386.nxml-Table_1-Gene
Genes (7): CDH1 KRT18 TMPRSS15 TERT VIM ACTB VIL1
